Paper: PMC7566595
Gene lists read by software from the paper's tables and supplementary files (Rummagene). Names were converted to human gene symbols, whatever the organism studied; row order is not kept.

Column: 41419_2020_3064_MOESM1_ESM.docx-1-No
Caption: and correlated with patient prognosis, a cohort of clinical samples (n = 88, Table **S1**)  Supplementary tables
Genes (34): UBA7 C12orf57 MAB21L3 C2 PRB3 C6orf47 F10 ENPP3 ARHGEF15 F8 BAG6 ATP5PF CENPX CLIC1 F3 F9 TWF1 PLEKHM1 ACKR2 GPANK1 C4A SEMA4D C9 C7 CD80 NDUFA2 DIO2 F2 F7 C5 F5 DIO3 C3 C6
